Paper: PMC9069142
Gene lists read by software from the paper's tables and supplementary files (Rummagene). Names were converted to human gene symbols, whatever the organism studied; row order is not kept.

Column: Table_2.XLSX-HA-HA-Inter-Gene; Table_2.XLSX-HA-HA-Inter-Gene_1
Caption: of each viral protein. Details of the specific host–viral interactions can be found from **Supplementary Table S2**  Click here for additional data file
Genes (19): ACTN1 ACTN4 ANXA2 ARF1 ARF4 C6orf58 CALR CALU EEF1G EIF3A EIF3G ERH HKDC1 PDIA6 PSMD6 PSMD7 RPN1 S100A6 WDR77

Column: Table_2.XLSX-NA-NA-Inter-Gene
Caption: of each viral protein. Details of the specific host–viral interactions can be found from **Supplementary Table S2**  Click here for additional data file
Genes (21): ACTN1 ACTN4 ANXA2 ARCN1 ATP5PO CCAR2 COPA COPB2 COPG1 DPY30 EEF1G ESYT1 HACD3 MCM7 MYO1B PRKDC RAB10 RPN1 SDF2 TECR TFRC

Column: Table_2.XLSX-NP-NP-Inter-Gene
Caption: of each viral protein. Details of the specific host–viral interactions can be found from **Supplementary Table S2**  Click here for additional data file
Genes (33): DDX1 DHX36 HSPB8 IPO5 LARP1 LARP7 MEPCE MOV10 NAT10 NCBP1 NOP2 PCBP1 PHAX PNO1 PTCD1 PTCD3 PURA RALY RBMX SART3 SNRPA SREK1 SRP14 SRPK1 SRRM1 SRSF1 STAU1 TOP1 TOP2A TOP2B TSR1 U2AF1 UPF1

Column: Table_2.XLSX-PB1-PB1-Inter-Gene
Caption: of each viral protein. Details of the specific host–viral interactions can be found from **Supplementary Table S2**  Click here for additional data file
Genes (14): AKAP8 ASPH BAG3 CALU DDX5 EEF1A1 EEF1D FXR2 IPO5 MLF2 MVP NOC4L PPP6R3 UBR5

Column: Table_2.XLSX-PB2-PB2-Inter-Gene
Caption: of each viral protein. Details of the specific host–viral interactions can be found from **Supplementary Table S2**  Click here for additional data file
Genes (26): AKAP8 AKAP9 BAG3 CALU CRYAB EEF1D EIF3D GPRASP2 HADHB HKDC1 HOOK1 MLF2 MVP OGT PCBP1 POLR2B PPP6R3 PSMD6 RBMX RCN1 SMC4 SRSF3 TCF25 TXNIP UBR5 WDR77

Column: Table_2.XLSX-M2-M2-Inter-Gene
Caption: of each viral protein. Details of the specific host–viral interactions can be found from **Supplementary Table S2**  Click here for additional data file
Genes (52): ABCD3 ABCF2 ACSL3 ANXA2 ARMC6 ATXN10 BZW1 CDIPT COPA COPB2 COPG1 DCUN1D5 DDB1 DDX20 DHCR7 ECPAS EEF1G ESYT2 FAF2 GANAB GBF1 HACD3 HADHB HKDC1 HM13 IPO5 ITM2B KRT7 MCM7 PCBP1 PLD3 PPP6R3 PSMD6 QPCTL QSOX2 RAB5C RFC3 RHOG RPN1 SAAL1 SMC4 SQOR SRPRB TECR TFB2M TFRC THADA THEM6 TIMM50 TMCO1 TMX3 ZW10
